Gene lists read by software from the paper's tables and supplementary files (Rummagene). Names were converted to human gene symbols, whatever the organism studied; row order is not kept.

Genes (6): F2RL1 MYL1 MYL4 MYL7 NPPA SPP1
Column: v1.xml-Table_1-Gene

Paper: PMC4637226
